Paper: PMC9467985
Source: Rummagene, which extracts columns of genes from supplementary tables. Genes are given as human symbols even where the study used another organism, and not in the table's order.

Column: 42003_2022_3907_MOESM19_ESM.xlsx-Supplementary_Data_16-Supplementary_Data_16_Summary_of_candidate_genes_that_may_have_a_role_in_Ex_TC
Caption: roles for these genes in high-altitude adaptation of TC (Fig. 5b and Supplementary Data **16**)  Supplementary Data 16
Genes (8): TET2, DST, EYS, MYLK, RAP1GDS1, HTT, HTR2A, FKBP7

Column: 42003_2022_Article_3907.nxml--Symbol
Caption: genes were under selection in all TCs. Further examination of these genes revealed that **1**  Summary of candidate genes that may have a role in the high-altitude adaptation of TCCon-TC/Con-BCFAR2NDUFA9FRRS1RDH8BCO2AKAP11EGFL6NELL1TNFSF11DENND5BPLCZ1MYLKWTIPSDHD
Genes (14): PLCZ1, DENND5B, AKAP11, NELL1, WTIP, EGFL6, BCO2, NDUFA9, SDHD, FRRS1, TNFSF11, FAR2, MYLK, RDH8
